Source: Rummagene, which extracts columns of genes from supplementary tables. Genes are given as human symbols even where the study used another organism, and not in the table's order.

Genes (97): ADISSP, AKAP7, APMAP, ARPP19, ATP5F1B, ATP6V1D, AURKA, CAV1, CBX3, CCN2, CCN5, CCNA2, CDC20, CDC6, CDCA3, CFL2, CHRNE, CIAO2B, CMPK2, COX6A1, DAZAP1, DCDC2, EPAS1, ERN2, FEN1, FGA, G3BP1, GAL3ST1, GALC, GINS2, GNB2, H3-5, HMGN1, IFI44, IFI6, IFIT1, IFIT2, IFIT3, IFNL2, IGFBP5, ISCA2, ISG15, ISOC1, KDM1B, KIF20A, MCM10, MCM5, MCM6, MCM7, MX1, MX2, NCAPG, NOG, NPTX1, OAS1, OAS2, OAS3, OASL, PAFAH1B2, PAICS, PARP9, PBDC1, PCLAF, PLK1, PNPT1, RASSF3, RHOD, RIGI, RRM2, RSAD2, SACK1A, SAMD15, SEC11A, SFN, SFT2D1, SHCBP1, SLC25A13, SLC7A5, SNRPB, SP110, TK1, TM4SF4, TMEM164, TMEM245, TNS3, TOMM5, TRIP13, TUBB3, UBA7, UHRF1, UNC13D, UPK3B, USP18, WDR76, ZNF367, ZNF488, ZWINT
Column: media-3.xlsx-A549_DOWNREGULATED_TOP_100_FC-Unnamed_0; media-3.xlsx-A549_DOWNREGULATED_TOP_100_FC-Unnamed_1

Genes (51): ADISSP, AKR1C3, ALOX12, AMMECR1, AMPD3, ANKRA2, APMAP, AQP10, ATP6V1D, C1orf116, CAPN5, CHTF8, CLEC2B, COL1A1, COX6A1, CTSL, CYB561A3, DERPC, DMKN, ESPN, FAXDC2, IGF1, KCTD15, KMO, LNPK, LYZ, MICALL1, MRAP2, MT-ATP8, MYH9, NBPF20, OBSCN, PDCD4, PLCD1, PNCK, RAB3B, SCG3, SERPINI1, SLC6A19, SLC7A8, STAR, TKFC, TMEM106C, TMEM164, TMEM245, TOMM5, TRIP13, TSPAN13, TWF1, ULBP2, ZNF850
Column: media-3.xlsx-K562_DEG-Unnamed_0

Genes (50): ADISSP, AKR1C3, ALOX12, AMMECR1, AMPD3, ANKRA2, APMAP, AQP10, ATP6V1D, C1orf116, CAPN5, CHTF8, CLEC2B, COL1A1, COX6A1, CTSL, CYB561A3, DERPC, DMKN, ESPN, FAXDC2, IGF1, KCTD15, KMO, LNPK, LYZ, MICALL1, MRAP2, MYH9, NBPF20, OBSCN, PDCD4, PLCD1, PNCK, RAB3B, SCG3, SERPINI1, SLC6A19, SLC7A8, STAR, TKFC, TMEM106C, TMEM164, TMEM245, TOMM5, TRIP13, TSPAN13, TWF1, ULBP2, ZNF850
Column: media-3.xlsx-K562_DEG-Unnamed_1

Paper: PMC12621981 (part 3 of 3)
